Paper: PMC11346410
Source: Rummagene, which extracts columns of genes from supplementary tables. Genes are given as human symbols even where the study used another organism, and not in the table's order.

Column: ad-15-5-2113.nxml-Table_1-Gene_Name
Genes (20): ABCA7, ACE, APOE, BIN1, C9orf72, CD2AP, CD33, CLU, CR1, EPHA1, GRN, HTRA1, INPP5D, MAPT, MTHFR, NOTCH3, PICALM, SORCS1, SORL1, TREM2
